Paper: PMC12591815
Gene lists read by software from the paper's tables and supplementary files (Rummagene). Names were converted to human gene symbols, whatever the organism studied; row order is not kept.

Column: MI2025-4012195.nxml-Table_2-Nearest_gene
Genes (11): HLA-DQB1, TAP1, PTGER4, GPR35, PSMG1, CACNA1S, GPX6, IL23R, MICB, INAVA, HLA-C

Column: 4012195.f1.xlsx-Sheet7-Unnamed_1
Genes (390): PRRT1, H2AC16, HLA-G, KIAA0319, GALC, TULP1, PRSS16, ZKSCAN8, ZKSCAN3, MUC22, BTN3A3, PPT2, DEF6, PPP1R18, MTX1, POU5F1, TNXB, ZBTB12, H4C1, MUC21, MRPL35, H4C2, ATXN2L, MUCL3, IKZF3, CARMIL1, HLA-F, CUTA, VARS1, C2, HLA-DOB, KHK, SULT1A2, GOT1, CLIC1, IL6R, OR2B3, KRTCAP2, STMN3, PI16, H2BC15, H2AC4, ABHD16A, SCAND3, FKBPL, MB21D2, NPIPB8, NDUFA12, EIF3C, BAG6, DUSP28, SLC17A3, TAS1R3, STAT5B, TRIM38, CCDC116, GPX5, PDLIM5, CA2, RPS18, HLA-B, HLA-DQA1, GBA1, HFE, SLC26A8, HDHD3, GALNT16, HSPA1A, LTBR, H2BC13, LST1, MMD2, PSMB9, H4C3, THBS3, HLA-DOA, RPS10-NUDT3, HLA-DPA1, HAVCR1, HLA-C, CDSN, RADIL, ZNF165, EMID1, H2AC1, HCK, BTBD9, TRIM27, H1-5, SLC44A4, VWA7, HMGA1, SLC39A7, CLPSL2, OR2B6, EIF2AK1, SLC17A1, KIFC1, ZBTB9, NFATC1, HLA-DRB1, TCP11, H1-2, GPR35, BAK1, ZBTB22, BTNL2, TRUB1, UFD1, RPL10A, ZSCAN9, C1orf141, IL1R2, PNPLA1, PXT1, TDRD10, NPIPB6, TAB1, ILRUN, APOBR, GPR171, H4C7, SAPCD1, ETV7, MOG, SULT1A1, NRSN1, MAPK13, NPIPB9, VPS52, SNRPC, PIM1, SNAPC4, NOTCH4, MPIG6B, ASNS, MICB, DNMT3A, APOM, SLC29A4, IL27, RXRB, NIFK, BRPF3, ANKRD61, NKAPL, KIF21B, TUBB, UQCC2, TNF, CACNA1S, CDC42, IL23R, GPR25, SLC17A4, DEMA1, ABCF1, SP110, PRKAA1, SKIC2, MGAT3, WDR46, MXRA8, INPP4A, PSORS1C2, CCHCR1, SMIM29, ZSCAN31, INAVA, ZSCAN12, CGREF1, MANBA, NCR3, ABT1, H3C10, USP34, INSL4, SRPK1, DHX16, TAP2, PUS10, ZPBP2, USP42, ZNF391, PBX2, GRM4, LSM2, INSL6, ATXN1, IMMT, HABP4, COL11A2, H4C8, IL10, PRL, ETS2, NCAPG2, JAK2, NKX2-3, NUDT3, H4C6, NOTCH1, MDC1, RABEP2, SPDEF, RAVER1, H6PD, FOXK2, C6orf136, PEX13, ARMC12, NEU1, RAD9A, APOBEC2, B3GNT2, MCCD1, NPIPB7, NFKBIL1, VARS2, RIPOR2, C4A, C6orf62, MLN, PMS2, TCF19, CARD6, DXO, DCDC2, ACOT13, PHF1, H2BC5, PTCD3, BTN1A1, GABBR1, KPNB1, SYNGAP1, MICA, ZNF322, NELFE, ZNF184, H3C1, PSPH, IP6K3, CPNE5, PRRC2A, CARD9, SLC17A2, DNAH8, CDKN1A, H4C11, MSH5, GRID2IP, EHMT2, H2BC12, LHFPL5, ZSCAN16, ALDH5A1, STAT3, TERT, LTA, SYNGR1, SANBR, LEMD2, PACSIN1, CAMSAP2, B3GALT4, GPLD1, GPANK1, AGBL5, RPL37, EGFL8, NDFIP1, TNFRSF6B, PRR3, LY6G5C, NRM, ATF6B, REEP1, PSMB8, TNRC18, HLA-A, SH2B1, ZSCAN23, POLR1A, H4C13, H1-1, ETS1, MAPK14, NFKB1, HLA-DQB1, ASCL5, H2BC11, ZKSCAN4, DDX39B, ZFP57, SHE, HSPA1L, HMGN4, UMAD1, ACTB, NPW, RPS10, TRIM39, H2BC1, H3C8, TDP2, BNIP5, OCM, PSORS1C1, HSD17B8, SCGN, ATP6V1G2, MDGA1, H4C5, SGF29, TTC33, TRIM46, TNFRSF1A, RAVER2, ITPR3, ORMDL3, BTN3A1, CSF2, H3C4, HLA-DPB1, CAST, RAPGEF6, H2AC7, OR12D3, OR2B2, EFNA1, PGBD1, PPIL1, CDC14B, ATAT1, TUFM, ANKS1A, H2AC14, TRIM40, TSBP1, OARD1, C6orf15, CFB, OR10C1, GPX6, TEAD3, CLPSL1, IL17RB, CYP21A2, PDE7B, REL, ABHD2, AIMP2, FBXL18, BTN2A2, TRIM26, ATP2A1, TRIM31, RTEL1, TRIM39-RPP21, PCNX1, GSDMB, BTN2A1, TAP1, ZNF76, H3C11, H1-6, TAPBP, CLN3, WHR1, SBK1, CDC42SE2, H2AC6, DDR1, GNL1, NXN, BTN3A2, H3C12, CCZ1, BRD2, POM121L2, HLA-DMA, CYTH3, DAXX, ERAP1, NHERF2, TAF1A, FKBP5, BLTP3A, HLA-DQB2
